Paper: PMC7821765
Gene lists read by software from the paper's tables and supplementary files (Rummagene). Names were converted to human gene symbols, whatever the organism studied; row order is not kept.

Column: peerj-09-10711-s011.docx-0-CHD_VT
Caption: CHD VT subgroup strongly overlapped with the patterns for the other subgroups (Table S2, **Table S6**)  Gene list representing the relative frequencies of variants and the number of mutations/variants compared to all observed mutations/variants within the subgroup (relative frequency) or related to the subgroup size (frequency per individual)  Click here for additional data file
Genes (20): MYPN, MYH6, PRKAG2, DSC2, AKAP9, SNTA1, TMEM43, LAMA4, NPPA, ANK2, GAA, RYR2, MYBPC3, TTN, RBM20, DMD, LAMA2, DSG2, JPH2, DSP

Column: peerj-09-10711-s011.docx-0-DCM_VT
Genes (24): NPPA, TNNI3, GPD1L, GAA, CACNA2D1, DSG2, MYPN, CHRM2, RYR2, MYBPC3, MYH7, DES, RBM20, TTN, ANK2, DMD, LAMA4, NUP155, BAG3, LAMA2, MYH6, AKAP9, KCNQ1, ACTN2

Column: peerj-09-10711-s011.docx-0-iVT
Genes (30): CSRP3, NEBL, MYH6, MYPN, LAMA4, LAMA2, PKP2, JPH2, TTN, NPPA, CACNA1C, DSP, RBM20, DMD, CACNB2, AKAP9, MYH7, SNTA1, RYR2, TBX20, MYBPC3, DES, ANK2, GAA, KCNQ1, KCNE1, DSG2, DSC3, FKTN, NEXN

Column: peerj-09-10711-s004.xlsx-list_of_307_variants-Unnamed_3
Caption: found in the ClinVar, Varsome and final verdict according to the ACMG/AMP guidelines in **Table S2**  Table of genetic variants  Click here for additional data file
Genes (73): MYLK2, DMD, CHRM2, DSG2, CRYAB, PRKAG2, NUP155, MYO6, PSEN2, BAG3, ANK2, FKTN, ABCC9, NPPA, MYL3, TGFB3, MYH6, VCL, LAMA2, EYA4, TBX20, KRT17, KCNA5, CACNA2D1, TMPO, MYH7, KCNE1, CSRP3, SCN1B, SCN4B, HCN4, DES, SNTA1, TNNI3, LAMA4, AKAP9, DSC2, EMD, CACNB2, PKP2, GPD1L, ANKRD1, MYBPC3, TTN, NEBL, TMEM43, TNNC1, LDB3, RANGRF, TBX5, MYPN, PSEN1, ACTN2, CASQ2, TCAP, DSC3, KCNH2, CAV3, NEXN, LMNA, RYR2, RBM20, SCN5A, KCNJ2, JPH2, CACNA1C, GAA, JUP, SGCB, KCNQ1, NKX2-5, DSP, LAMP2

Column: peerj-09-10711-s004.xlsx-found_rows_58_in_KCG-Gene_refGene
Caption: found in the ClinVar, Varsome and final verdict according to the ACMG/AMP guidelines in **Table S2**  Table of genetic variants  Click here for additional data file
Genes (28): KCNQ1, DSP, TBX20, LAMA2, TMEM43, SGCB, GAA, NEXN, FKTN, MYH6, LAMA4, PKP2, MYPN, RYR2, CSRP3, PRKAG2, MYBPC3, TTN, AKAP9, VCL, NPPA, PSEN1, DMD, KCNA5, DSG2, EYA4, DSC3, RBM20

Column: peerj-09-10711-s004.xlsx-found_rows_58_in_KCG-Gene_knownGene; peerj-09-10711-s004.xlsx-found_rows_58_in_KCG-Gene_ensGene
Caption: found in the ClinVar, Varsome and final verdict according to the ACMG/AMP guidelines in **Table S2**  Table of genetic variants  Click here for additional data file
Genes (29): KCNQ1, MYPN, TTN, DSC3, EYA4, SGCB, PKP2, LAMA4, MYBPC3, PRKAG2, TBX20, PSEN1, FKTN, KCNA5, KCNE1, RBM20, NPPA, CSRP3, LAMA2, MYH6, VCL, RYR2, DSG2, DMD, TMEM43, GAA, AKAP9, NEXN, DSP
